Paper: PMC4253442
Gene lists read by software from the paper's tables and supplementary files (Rummagene). Names were converted to human gene symbols, whatever the organism studied; row order is not kept.

Column: oncotarget-05-9396-s002.xlsx-all_sort_by_gene_redandent_remo-Gene_Symbol
Caption: expression was above 2 in at least one experiment. This step retrieved 1280 genes (**Supplementary Table S1**)
Genes (1210): ABAT ABCA5 ABCE1 ABHD2 ABL2 ACACB ACAP2 ACOT7 ADAT2 ADCY1 ADRA2A AGFG1 AGPAT5 AGR2 AGR3 AGTPBP1 AHCTF1 AIMP1 AK9 AKAP10 AKAP11 AKAP9 ALG10 ALKBH8 AMD1 AMMECR1 ANKH ANKRD10 ANKRD12 ANKRD36B ANKRD49 ANLN ANP32E AP1S2 AP1S3 AP4S1 API5 AREG ARFGEF1 ARHGAP11A ARHGAP26 ARHGAP36 ARHGAP5 ARHGEF10 ARHGEF26 ARID2 ARID4A ARL14EP ARL3 ARL5B ARMC8 ASF1B ASNSD1 ASPM ATAD2 ATP11A ATP13A3 ATP5MC3 ATP6V1C1 ATR ATRNL1 ATRX ATXN3 AUNIP AURKB B3GALNT1 B3GALNT2 BACH1 BAG5 BARD1 BAZ1A BAZ2B BBX BCL11B BCLAF1 BDP1 BIRC3 BIRC5 BLM BLOC1S6 BMI1 BOD1L1 BRCA1 BRCA2 BRCC3 BRI3BP BRIP1 BRIX1 BRWD1 BUB1 BUB1B BYSL C18orf54 C1orf226 C21orf91 C2CD5 C4orf46 C5AR2 C5orf34 C6orf141 CA12 CA2 CALCR CAMSAP2 CAND1 CARNMT1 CASK CASP1 CASP8AP2 CBX3 CBX5 CCDC112 CCDC14 CCDC149 CCDC167 CCDC170 CCDC186 CCDC47 CCDC59 CCDC80 CCM2L CCN5 CCNA2 CCNB2 CCNE2 CCNT1 CCP110 CCT2 CD2AP CD44 CD47 CDC25A CDC25C CDC45 CDC5L CDC6 CDC7 CDC73 CDCA2 CDCA3 CDCA4 CDCA5 CDCA7 CDCA8 CDH1 CDH11 CDH26 CDK1 CDK8 CDKN2C CDKN3 CDT1 CDV3 CEBPZ CELSR2 CENPA CENPC CENPF CENPI CENPK CENPL CENPM CENPN CENPU CENPW CEP120 CEP128 CEP152 CEP290 CEP350 CEP44 CEP55 CEP57 CEP63 CEP76 CEP85L CFAP61 CFAP97 CFLAR CGAS CHAC2 CHAF1A CHAF1B CHD1 CHD2 CHD9 CHEK1 CHEK2 CHM CHML CHN1 CHORDC1 CHRM5 CHRNA5 CHUK CISH CIT CKAP2L CKS1B CLASP2 CLDN19 CLK1 CLK4 CLSPN CMC4 CNOT1 CNST COG6 COL12A1 CPAP CPD CPSF6 CRISP3 CRNKL1 CROT CRYBG2 CSE1L CSGALNACT2 CSMD2 CSNK1G3 CSPP1 CTBP2 CTDSPL2 CTPS1 CUL3 CUL5 CWC22 CXCL12 CXCL14 CYP1B1 CYP26B1 CYP2C9 DAB1 DBF4 DCAF17 DCPH1 DCUN1D4 DDAH1 DDHD1 DDIAS DDR2 DDX10 DDX18 DDX21 DDX3X DDX46 DENND4A DEPDC1 DEPDC1B DEPTOR DGKE DHFR DHX29 DICER1 DIO1 DIRAS2 DIS3 DKC1 DLG1 DLGAP5 DMC1 DNA2 DNAJB14 DNAJC10 DNAJC2 DNAJC21 DNAJC9 DNM1L DNTTIP2 DONSON DOP1A DPH3 DSC3 DSCAM DSCC1 DTL DTYMK DUSP15 DUSP16 DUT DYNC1LI2 DZIP3 E2F1 E2F2 E2F5 E2F7 E2F8 ECT2 EDEM3 EEF1A1 EEF1D EFS EGR3 EHBP1 EIF1AX EIF2A EIF2S1 EIF2S2 EIF3J EIF4A2 EIF4E EIF4G3 EIF5B ELAPOR1 ELF1 ELOVL2 ELP2 EML4 ENPP4 EPB41L4A EPG5 ERBB4 ERBIN ERCC6L ERF ERFE ERGIC2 ESCO2 ESF1 ESPL1 ESR1 EXO1 EXOC5 EXOSC9 EZH2 FABP5 FAM111B FAM161A FAM216A FANCA FANCB FANCD2 FANCI FAR1 FARP1 FARSB FASTKD1 FBXO5 FBXO9 FCHO2 FEN1 FERRY3 FGF18 FGF22 FHL1 FIGN FIGNL1 FITM2 FKBP4 FKBP5 FMN1 FNDC3B FOS FOXC1 FOXM1 FOXN2 FOXP1 FOXRED2 FREM2 FRS2 FRYL FUBP1 FUBP3 FYB2 FYTTD1 FZD6 G2E3 G3BP2 GABPB1 GALNT4 GAPVD1 GAS2L3 GASK1B GCC2 GDAP1 GDI2 GEM GEMIN5 GEN1 GGH GINS1 GINS2 GINS3 GINS4 GLA GLS GMNN GNA13 GNA14 GNAQ GNAS GNG4 GNL1 GNL2 GNL3 GOLGA4 GORAB GPAM GPATCH11 GPATCH4 GPD2 GPR158 GPR19 GPR65 GPR68 GPSM2 GREB1 GSPT1 GTF2F2 GTPBP4 GTSE1 GXYLT1 H2AX H4C3 HAUS1 HAUS6 HBEGF HCK HEATR1 HECTD2 HELLS HERC4 HES6 HEY2 HIF1A HLF HMGA2 HMGB1 HMMR HNRNPA1 HNRNPA2B1 HNRNPA3 HNRNPDL HNRNPH1 HNRNPH2 HOOK1 HOXC8 HPGD HPRT1 HS3ST3A1 HS3ST3B1 HSP90AA1 HSP90B1 HSPA13 HSPA14 HSPA2 HSPA4L HSPD1 HSPH1 HTT HYCC1 IDH3A IFNAR2 IGF1R IGFBP4 IGSF1 IL17RB IL6ST INF2 INKA2 INO80B INO80D IPO7 IQGAP3 ITGA2 ITGA6 ITGB3BP ITPR1 ITPR2 ITPRID2 ITSN2 JAK2 JMY KAT6B KAZN KBTBD8 KHDRBS3 KHK KICS2 KIDINS220 KIF11 KIF14 KIF15 KIF18A KIF18B KIF21A KIF23 KIF26A KIF2A KIF2C KIF4A KIFC1 KLHL15 KLHL23 KLHL28 KLK11 KMT5B KNDC1 KNL1 KNTC1 KPNA5 KRR1 KRT13 KRT17 KTN1 LARGE1 LARP1B LARP4 LCORL LIN7C LMBR1 LMNB1 LNPK LONRF2 LPAR1 LRIF1 LRIG1 LRP8 LRPPRC LRRC40 LRRC58 LRRFIP2 LTN1 LTV1 LUC7L3 LYAR LYPLAL1 LYRM7 MAD2L1 MAGOHB MANEA MAP3K2 MAP3K7 MAP4K3 MAP4K5 MAPK6 MASTL MATR3 MAX MBD4 MBNL1 MBNL2 MCM10 MCM2 MCM3 MCM4 MCM5 MCM6 MCM7 MCM8 MCOLN3 MCPH1 MDH1 MDM2 MED13L MEIS1 MELK MESP1 METAP2 METTL15 METTL8 MFAP3 MFN1 MGA MGAT2 MGP MIER3 MIS18BP1 MKI67 MKLN1 MKX MLLT3 MMAA MND1 MNS1 MORF4L2 MPHOSPH10 MPHOSPH9 MPP7 MPPED2 MRE11 MREG MRPL19 MSH2 MSH6 MT1HL1 MTBP MTCP1 MTERF1 MTERF3 MTF2 MTFP1 MTFR2 MTHFD1L MTM1 MTMR6 MTR MTRR MTX3 MYB MYBL1 MYBL2 MYC MYOF N4BP2L2 NAA15 NAA16 NAA25 NAA38 NACA NADSYN1 NASP NBL1 NBN NBPF1 NCAPD2 NCAPG NCAPG2 NCAPH NCBP1 NDC80 NDUFAF4 NECTIN1 NEDD1 NEIL3 NEK7 NEMF NEMP1 NETO2 NF1 NFAT5 NFIA NFXL1 NGLY1 NIFK NIP7 NIPBL NKRF NMD3 NMU NOC3L NOL11 NOLC1 NOM1 NOP16 NOP58 NOPCHAP1 NOTCH4 NPY1R NR2C1 NR4A2 NR5A2 NRCAM NRIP1 NSUN3 NT5C2 NUCKS1 NUDCD1 NUDT12 NUF2 NUFIP1 NUP107 NUP35 NUP50 NUP58 NUSAP1 NVL NYAP1 OBI1 ODR4 OGT OIP5 OLFML3 ONECUT2 OPA1 ORC1 ORC6 OSBPL3 OSGIN2 OSMR OSTM1 OTUD6B OXR1 P2RX5 PAICS PAK1IP1 PALB2 PANK3 PARPBP PAXBP1 PBK PCF11 PCID2 PCLAF PCM1 PCNA PCP4 PDE5A PDS5A PGGT1B PGM2 PGP PGR PHF19 PHF3 PHIP PHLDA1 PHTF2 PIBF1 PIGM PIK3C2A PIK3CA PIK3R1 PIP5K1A PKIB PKMYT1 PKN2 PLA2G12A PLAC1 PLAT PLGLB2 PLIN2 PLK1 PLK4 PLOD2 PLRG1 PM20D2 PMAIP1 PMS1 PNISR PNN PNO1 PNPLA8 PNPT1 POC1A POC1B POGLUT1 POLA1 POLA2 POLD1 POLE2 POLI POLK POLQ POLR1B POLR1F POLR3F POLR3G POPDC1 POT1 PPARGC1B PPAT PPIF PPIG PPIP5K2 PPM1A PPM1K PPP1R8 PPP1R9A PPWD1 PRC1 PRCD PREPL PRIM1 PRIMA1 PRKCA PRLR PROX1 PRP4K PRPF38B PRPF40A PRSS23 PRSS55 PRTG PSIP1 PSME4 PTCD3 PTHLH PTP4A1 PTPN11 PUM3 PUS1 PUS7 PUS7L PYROXD1 RAB28 RAB30 RAB31 RABEP1 RABGGTB RACGAP1 RAD50 RAD51 RAD51AP1 RAD54B RAD54L RAI14 RALGAPA1 RALGPS2 RAMP3 RANBP2 RANGRF RAPGEF5 RAPGEFL1 RARA RARS1 RASGRP1 RASSF8 RB1CC1 RBAK RBBP6 RBL1 RBM24 RBM25 RBM34 RBM41 RBM47 RBM6 RBSN RC3H2 RECQL RECQL4 RERG RESF1 RET REV3L RFC2 RFC3 RFC4 RFC5 RFESD RFLNB RGS22 RHOBTB1 RHOBTB3 RIBC2 RICTOR RIF1 RIOX2 RLN2 RMI1 RMI2 RNASEH2A RNF141 RNF19A RNF6 RNGTT RO60 ROCK2 ROS1 RPAP3 RPE RPF2 RPL37A RPP40 RPS24 RPS6KA6 RPS6KB1 RRM1 RRM2 RRP12 RRP15 RSBN1 RSRC1 RUBCNL RUFY3 RUNX2 SACK1D SACS SBF2 SCAF11 SCAMP1 SCML1 SCYL2 SDAD1 SEC23IP SEC31A SEC62 SELENOI SEMA3C SEPSECS SERBP1 SERPINA5 SETDB2 SETMAR SFPQ SFR1 SFXN2 SGK1 SGK3 SGO1 SGO2 SH3GL3 SHCBP1 SHPRH SIAH2 SIGLEC15 SIGLEC7 SIKE1 SIVA1 SKIC3 SKP2 SLC16A1 SLC16A6 SLC16A7 SLC19A1 SLC1A1 SLC1A2 SLC1A4 SLC22A5 SLC25A24 SLC26A2 SLC29A1 SLC2A1 SLC30A7 SLC35B4 SLC36A4 SLC38A1 SLC38A2 SLC39A10 SLC39A6 SLC39A8 SLC44A1 SLC4A7 SLC6A14 SLC7A1 SLC7A11 SLC7A2 SLF1 SLFN5 SLITRK4 SLK SMARCAD1 SMC2 SMC3 SMC4 SMCHD1 SMPDL3B SMYD2 SNRNP25 SNRNP48 SNX13 SNX24 SNX5 SOCS4 SOCS5 SOCS6 SOX3 SOX6 SPAG5 SPAST SPATA9 SPATS2L SPC24 SPC25 SPDL1 SPEG SPEN SPIN3 SPOPL SREK1 SRFBP1 SRP72 SRSF1 SRSF10 SRSF3 SRSF7 SSB SSR1 STAG1 STAG2 STAG3 STC1 STC2 STIL STX17 STYX SUCO SUPT16H SUV39H2 SVIL SVIP SYCP2 SYCP3 SYNDIG1 SYNPO2 SYTL4 SYTL5 TACC3 TAF1D TAF2 TAF4B TAF5L TAF9 TAF9B TARBP1 TASOR TASOR2 TAX1BP1 TBC1D15 TBC1D23 TBC1D31 TBK1 TCERG1 TCF19 TECPR2 TEDC1 TET2 TFDP1 TFF1 TFPI2 TFRC THBS4 THOC1 THOC2 THSD4 TIA1 TIAL1 TIAM1 TICRR TIFA TIMELESS TIMM21 TIPARP TIPIN TIPRL TK1 TLCD4 TMA16 TMED10 TMED5 TMED7 TMED8 TMEM106B TMEM151B TMEM161B TMEM164 TMEM167A TMEM221 TMEM267 TMEM64 TMF1 TMOD3 TMPO TMPRSS3 TMSB15A TMTC3 TMTC4 TNN TNPO1 TOGARAM1 TONSL TOP2A TOPBP1 TOPORS TP53BP1 TPD52L1 TPM1 TPR TPTE TPX2 TRIM23 TRIM59 TRIP11 TRIP13 TRMT10C TRMT11 TRMT13 TRMT5 TRNT1 TRPA1 TRPM7 TRUB1 TSR1 TTC14 TTC3 TTF2 TTK TUBGCP3 TUG1 TWSG1 TXLNG TYMS U2SURP UBA6 UBE2C UBE2F UBE2T UBE2W UBE4B UBXN4 UCK2 UFL1 UFM1 UGCG UGT2B15 UHRF1 UNC5A UNG UPF3B UQCRC2 URB2 URI1 USP1 USP12 USP15 USP16 USP22 USP31 USP34 USP37 USP47 UTP20 UTP23 UTP25 VCPIP1 VEPH1 VEZT VIRMA VPS13A VPS37A VPS50 VRK1 VXN WASHC4 WBP4 WDHD1 WDR12 WDR3 WDR35 WDR36 WDR43 WDR75 WDR89 WHRN WNT2 WSB1 WWC1 XBP1 XPO7 XPOT XRCC5 YIPF6 YTHDC1 YTHDC2 ZBTB11 ZBTB33 ZBTB35 ZBTB41 ZBTB6 ZC3H15 ZC3H8 ZC3HAV1L ZCCHC7 ZDHHC17 ZDHHC21 ZFAND6 ZFX ZGRF1 ZMAT3 ZMYM2 ZMYND11 ZNF114 ZNF117 ZNF12 ZNF138 ZNF146 ZNF148 ZNF195 ZNF207 ZNF224 ZNF227 ZNF253 ZNF260 ZNF267 ZNF268 ZNF292 ZNF354A ZNF367 ZNF37A ZNF420 ZNF485 ZNF518A ZNF555 ZNF585A ZNF600 ZNF614 ZNF638 ZNF644 ZNF675 ZNF678 ZNF680 ZNF721 ZNF75D ZNF765 ZNF813 ZNF83 ZNF84 ZNF85 ZNF91 ZNF92 ZNF93 ZNHIT6 ZNRF1 ZRANB2 ZRANB3 ZSCAN20 ZWILCH ZWINT ZZZ3

Column: oncotarget-05-9396.nxml--Unnamed_0
Caption: cell division and clonal expansion and do not provide an advantage to the tumor [20,2**1**]  List of selected genes obtained from the screen for DDR genes that are upregulated by estrogen and are highly mutated in breast and/or ovarian cancersGene column- genes retrieved in the screen. In each sub-group (classical, helicases and nucleases) the genes are organized in alphabetical order. Ratio column- gene expression levels in E2-treated MCF7 cells divided by mock treatment. dbGaPOvarian and dbGaP-Breast columns- P-values of the probability that the mutations found in a candidate gene in the dbGaP database are random. Asterisks represent genes that were not reported previously to contain mutations or polymorphism in association to breast or ovarian cancersClassic breast/ovarian cancer genesBRCA2CASC5CHEK2RAD51TOP2ABLMBRIP1MCM7*RAD54B*RAD54L*RECQL*SHPRH*NucleasesFEN1GEN1MRE11A
Genes (10): BLM BRCA2 BRIP1 CHEK2 FEN1 GEN1 KNL1 MRE11 RAD51 TOP2A
